Paper: PMC8883276
Source: Rummagene, which extracts columns of genes from supplementary tables. Genes are given as human symbols even where the study used another organism, and not in the table's order.

Column: jitc-2021-004346supp011.xlsx-CD8_0-Supplemental_Table_7_Top_30_differentially_expressed_genes_DEGs_per_cluster
Genes (30): CCL3, CCL3L1, CCL4, CCL4L2, CD69, CHI3L2, CLDND1, CRTAM, CST7, CXCL13, DKK3, DUSP1, DUSP2, EGR1, FOSB, GNLY, GPR183, GZMB, GZMK, IFNG, ITM2C, KLF6, KLRC1, LTB, RGCC, RNF19A, TAGAP, TNF, TNFSF9, XCL2

Column: jitc-2021-004346supp011.xlsx-CD8_1-gene_symbol
Genes (29): CCL3, CCL4, CCL4L2, CD7, CXCL13, CXCR5, DKK3, DUSP2, GNLY, GZMB, GZMH, GZMK, HLA-DRA, HLA-DRB1, HOPX, IFNG, ITM2C, JUNB, KLRB1, KLRC1, KLRD1, LGALS1, LTB, PHLDA1, PRF1, PTMS, S100A4, SOCS3, ZNF683

Column: jitc-2021-004346supp011.xlsx-CD8_2-gene_symbol
Genes (29): CCL4, CCL4L2, CD7, CXCL13, DENND2D, DKK3, EGR1, GNLY, GZMB, GZMH, GZMK, HLA-DRA, HLA-DRB1, HOPX, ID2, ITM2C, KLF2, KLRC1, KLRD1, LAG3, LGALS1, LTB, PRF1, PTMS, S100A4, SELL, TAGAP, TNF, TXNIP

Column: jitc-2021-004346supp011.xlsx-CD8_3-gene_symbol
Genes (29): ACP5, ALOX5AP, CCL3, CD7, CSF1, CTLA4, CXCL13, CXCR6, ENTPD1, GNLY, GPR25, GZMB, GZMK, HAVCR2, HLA-DQA1, HLA-DRA, HLA-DRB1, HLA-DRB5, ITGAE, KLRB1, KLRC1, KLRG1, KRT86, PHLDA1, RBPJ, RGS1, TIGIT, TNFRSF9, ZNF683

Column: jitc-2021-004346supp011.xlsx-CD8_4-gene_symbol
Genes (30): BTG1, CCL3, CCL4, CCL4L2, CRTAM, CST7, CXCL13, DKK3, DNAJB1, DUSP2, DUSP4, GNLY, GZMB, GZMK, IFNG, ITM2C, LMNA, MYADM, NR4A2, PHLDA1, PIK3R1, PIM1, RGCC, TNF, TNFAIP3, TUBA4A, XCL1, YPEL5, ZFP36, ZNF331

Column: jitc-2021-004346supp011.xlsx-CD8_5-gene_symbol
Genes (30): ANXA1, CD69, CD74, CITED2, CST7, DUSP1, FOS, FOSB, GNLY, GZMA, GZMH, GZMK, HOPX, IL7R, JUN, KLF6, KLRB1, LMNA, LTB, NFKBIA, NR4A1, PHLDA1, PTGER4, TNFAIP3, TSC22D3, XCL1, XCL2, ZFP36, ZFP36L2, ZNF683

Column: jitc-2021-004346supp011.xlsx-CD8-6-gene_symbol
Genes (30): ACTA1, AREG, CD38, CMPK2, GZMB, GZMH, GZMK, HLA-DRA, HLA-DRB1, IFI6, IFIT2, IFIT3, IFNG, IL7R, IRF7, ISG15, ISG20, LAG3, LY6E, MX1, MX2, OAS1, OASL, PLSCR1, RSAD2, SAMD9L, STAT1, TRIM22, XCL1, XCL2

Column: jitc-2021-004346supp011.xlsx-CD8_7-gene_symbol
Genes (30): AREG, C1orf162, CCL3, CCL4, CCL4L2, CCR7, CD7, CDKN1A, CXCL13, DDIT4, FOS, GZMA, GZMH, HLA-DPA1, HLA-DPB1, HLA-DRA, HLA-DRB1, HLA-DRB5, HOPX, HSPA1A, IL7R, LMNA, LTB, NFKBIA, S100A4, TIGIT, XCL1, ZFP36, ZFP36L2, ZNF683

Column: jitc-2021-004346supp011.xlsx-CD8_8-gene_symbol
Genes (29): CCL3, CCL4L2, CREM, CST7, CXCL13, DKK3, DUSP2, DUSP4, EGR1, FOS, GPR183, GZMK, HSPA1A, HSPA1B, HSPA6, IFNG, ITM2C, JUN, KLRB1, KRT86, NFKBIA, NR4A1, PHLDA1, PIK3R1, STMN1, TNF, TUBA4A, YPEL5, ZNF331

Column: jitc-2021-004346supp011.xlsx-CD8_9-gene_symbol
Genes (30): BTG1, CCL3, CCL4, CREM, CSRNP1, CXCR4, DNAJB1, DUSP2, DUSP4, GIMAP7, HSPA1A, HSPA1B, HSPA6, HSPB1, HSPH1, KLF2, LMNA, LTB, MCL1, NR4A2, RGCC, RGS1, TENT5C, TNFAIP3, TSC22D3, TXNIP, YPEL5, ZFP36, ZFP36L2, ZNF331

Column: jitc-2021-004346supp011.xlsx-CD8_10-gene_symbol
Genes (30): ASPM, CCNA2, CDK1, CDKN3, CENPF, CXCL13, H1-5, H2AX, H2AZ1, H4C3, HMGB2, HMGN2, IL7R, JUNB, KIFC1, LTB, MKI67, NUSAP1, PCNA, PKMYT1, SMC4, STMN1, TOP2A, TPX2, TUBA1B, TUBB, TUBB4B, TXNIP, TYMS, UBE2C

Column: jitc-2021-004346supp011.xlsx-CD8_11-gene_symbol
Genes (30): ADGRG1, CD82, COTL1, CX3CR1, CXCR3, DUSP4, FCGR3A, FGFBP2, GNLY, GPR183, GZMB, GZMH, GZMK, IFI6, ITGA1, ITM2C, KLF2, KLRD1, LGALS3, LITAF, NFKBIA, NKG7, PLAC8, PLP2, PRF1, PTGER2, RGS1, S100A4, TXNIP, TYROBP

Column: jitc-2021-004346supp011.xlsx-CD4_0-gene_symbol
Genes (30): ADGRE5, AHNAK, ANXA1, BHLHE40, CCL5, CCR7, CDKN1A, CREM, CXCL13, EZR, FTH1, HSPA1A, HSPA1B, IL7R, LMNA, MCL1, MYADM, NFKBIA, NKG7, RGCC, S100A10, S100A4, TAGLN2, TIGIT, TNFAIP3, TOB1, VIM, YPEL5, ZFP36, ZFP36L2

Column: jitc-2021-004346supp011.xlsx-CD4_1-gene_symbol
Genes (29): ANXA1, ANXA2, CCL5, CD52, CD8A, CD8B, CMTM8, CXCL13, CXCR5, EMP3, FLNA, FOS, GPR183, ICOS, IL22, ITGB1, KLF2, KLF6, LGALS1, LGALS3, S100A10, S100A11, S100A4, S100A6, SH3BGRL3, SOCS3, TMSB10, VIM, YPEL5

Column: jitc-2021-004346supp011.xlsx-CD4_2-gene_symbol
Genes (30): ANXA2, BHLHE40, CCL4, CCR6, CDKN1A, CXCL13, DUSP2, EGR1, EMP3, GNLY, GZMK, HSPA1A, HSPA1B, HSPA6, IL22, ISG15, KLRB1, LGALS1, LGALS3, LTB, NFKBIA, PIM3, S100A10, S100A4, S100A6, TIGIT, TNFAIP3, TNFRSF4, VIM, ZFP36

Column: jitc-2021-004346supp011.xlsx-CD4_3-gene_symbol
Genes (28): ANXA1, CCR7, CHI3L2, CORO1B, CXCL13, CXCR5, EMP3, FLT3LG, GNG4, H2AZ1, ICA1, IGFBP4, IL7R, ITM2A, KLF2, LMNA, MAGEH1, PDCD1, PLP2, S100A10, S100A6, SH2D1A, TIGIT, TMSB10, TNFAIP3, TOX, TOX2, VIM

Column: jitc-2021-004346supp011.xlsx-CD4_4-gene_symbol
Genes (30): BEX3, BHLHE40, CCL5, CD2, CDKN1A, CXCL13, DDIT4, EEF1B2, H1-4, IL22, KLF2, KLRB1, LAG3, LDHB, LDLRAP1, LGALS3, LMNA, LTB, NFKBIA, NOSIP, PDCD1, PHLDA1, RGS2, SELL, SRGN, TNF, TOMM7, TOX2, ZFP36, ZFP36L1

Column: jitc-2021-004346supp011.xlsx-CD4_5-gene_symbol
Genes (30): ANXA1, ATF3, BTG2, CCL5, CD69, CDKN1A, CXCL13, DUSP1, DUSP2, EGR1, FOS, FOSB, GADD45B, IER2, JUN, KLF2, KLF6, LMNA, MYADM, NFKBIA, NR4A1, PHLDA1, PPP1R15A, RGCC, TNF, TNFAIP3, TSC22D3, TUBA1A, VIM, ZFP36

Column: jitc-2021-004346supp011.xlsx-CD4_6-gene_symbol
Genes (30): ABLIM1, ALOX5AP, ANXA2, BACH2, CCL5, CCR7, CD55, CD82, CD8B, CD99, CXCL13, DUSP1, FOS, GNLY, HSPA1A, HSPA1B, JUN, KLF2, KLRB1, LEF1, LGALS1, LMNA, PHLDA1, RGCC, S100A11, S100A4, SATB1, TNF, ZFP36L1, ZNF331

Column: jitc-2021-004346supp011.xlsx-CD4_7-gene_symbol
Genes (30): AHNAK, ANXA1, ANXA2, AQP3, CD8A, CD8B, CTSW, CXCL13, EMP3, FOS, HSPA1A, HSPA1B, HSPA6, IL7R, JUN, KLF2, LGALS1, LMNA, MYADM, PDCD1, PLP2, S100A10, S100A4, TIGIT, TIMP1, TNFAIP3, TOX2, TSC22D3, TXNIP, VIM

Column: jitc-2021-004346supp011.xlsx-CD4_8-gene_symbol
Genes (29): ALOX5AP, CCL3, CCL4, CSF2, CXCL13, CXCR6, DNAJB1, DUSP4, EEF1B2, ENTPD1, GNLY, GZMA, GZMB, HLA-DPA1, HLA-DRB1, IFNG, IL21, IL22, KLF2, LAG3, LTB, NMB, PGM2L1, PHLDA1, SOCS3, SRGN, TNFRSF18, TNFRSF4, ZFP36

Column: jitc-2021-004346supp011.xlsx-CD4_9-gene_symbol
Genes (30): ANXA1, BTG2, CD69, CITED2, CSRNP1, DUSP1, DUSP2, EGR1, FOS, FOSB, HSPA1A, HSPA1B, IER2, JUN, JUNB, KLF6, LMNA, MYADM, NFKBIA, NR4A1, NR4A2, PHLDA1, PPP1R15A, PTGER4, RGCC, TNFAIP3, TSC22D3, TUBA1A, YPEL5, ZFP36

Column: jitc-2021-004346supp011.xlsx-CD4_10-gene_symbol
Genes (30): CCL4, CREM, CXCL13, DNAJA1, DNAJB1, DUSP1, DUSP4, EGR1, EZR, GIMAP7, HSP90AA1, HSPA1A, HSPA1B, HSPA6, HSPA8, HSPB1, HSPE1, HSPH1, ICOS, JUN, LMNA, NKG7, NR4A2, PIM3, RGCC, RGS2, TNF, YPEL5, ZFP36L2, ZNF331

Column: jitc-2021-004346supp011.xlsx-TREG_0-gene_symbol
Genes (30): CCL4, COX5A, CXCR4, ENO1, GAPDH, GNLY, HSPA1A, HSPA1B, HSPB1, JUNB, KLF2, LEPROTL1, MT2A, NR4A2, PIK3R1, PKM, PTGER4, RGCC, RGS1, STMN1, TNFRSF18, TNFRSF4, TNFRSF9, TSC22D3, TUBA1B, TUBB, TYMP, ZFP36, ZFP36L2, ZNF331

Column: jitc-2021-004346supp011.xlsx-TREG_1-gene_symbol
Genes (26): BATF, CCL20, CCR8, CD27, CDC25B, CTSC, CXCR6, DUSP4, FOXP3, H4C3, HSPA1A, HSPA1B, HSPA6, ICA1, ICOS, JUN, LAG3, MAGEH1, SH2D2A, SIRPG, STMN1, TIGIT, TNFRSF18, TNFRSF1B, TNFRSF4, TNFRSF9

Column: jitc-2021-004346supp011.xlsx-TREG_2-gene_symbol
Genes (30): ALOX5AP, CD69, CD74, CENPF, GNLY, HLA-DQB1, HLA-DRA, HLA-DRB1, HLA-DRB5, HSPA1A, HSPA1B, HSPA6, HSPB1, IFI6, IFIT3, IFITM1, ISG15, ISG20, LIME1, MX1, MX2, NR4A1, OAS1, STMN1, TNFRSF18, TNFRSF4, TUBA1B, TUBB, UBE2C, ZFP36L1

Column: jitc-2021-004346supp011.xlsx-TREG_3-gene_symbol
Genes (27): ACP5, ALOX5AP, CD177, CD7, CSF1, CTLA4, CXCR4, CXCR6, DUSP4, GNLY, GZMB, ID3, IFI6, IL1R2, LAG3, LAIR2, NR4A1, PHLDA1, PTP4A3, SH2D2A, SLC7A5, SYNGR2, TNFRSF18, TNFRSF1B, TNFRSF4, TNFRSF9, TYMP

Column: jitc-2021-004346supp011.xlsx-TREG_4-gene_symbol
Genes (29): ASF1B, ASPM, BIRC5, CCL20, CDC20, CDK1, CENPF, CXCL13, FABP5, GNLY, H1-5, H2AX, H2AZ1, H4C3, HMGB1, HMGB2, HMGN2, MKI67, NUSAP1, PLK1, STMN1, TK1, TOP2A, TPX2, TUBA1B, TUBB, TUBB4B, TYMS, UBE2C

Column: jitc-2021-004346supp011.xlsx-TREG_5-gene_symbol
Genes (29): CCL5, CDKN1A, CREM, DNAJB1, DNAJB4, DUSP4, FTH1, GIMAP7, GNLY, HSP90AA1, HSPA1A, HSPA1B, HSPA6, HSPB1, HSPE1, HSPH1, ICOS, IL1R2, MAGEH1, RGCC, RGS2, STMN1, TENT5C, TNFAIP3, TNFRSF4, TNFRSF9, TSC22D3, TXNIP, ZNF331

Column: jitc-2021-004346supp011.xlsx-Tother_0-gene_symbol
Genes (29): ANXA2R, CALCOCO1, CCL4, CITED2, CNN2, EVL, FABP5, FYB1, GIMAP4, GIMAP7, GPR183, HSP90AB1, HSPE1, IFITM1, IL16, JUNB, LGALS1, LIMD2, MKI67, RAN, RANBP1, RGCC, S1PR4, SLC7A5, STMN1, TUBA1B, TUBB, TYMS, ZYX

Column: jitc-2021-004346supp011.xlsx-Tother_1-gene_symbol
Genes (30): ASF1B, CCL4, CCNA2, CDC20, CENPM, CENPU, CENPW, DUT, GINS2, H1-4, H2AZ1, H4C3, HMGB2, HMGN2, KIFC1, MCM7, MKI67, NUSAP1, PCLAF, PCNA, PTTG1, RRM2, SMC4, STMN1, TIGIT, TUBA1B, TUBB, TYMS, UBE2C, UHRF1

Column: jitc-2021-004346supp011.xlsx-Tother_2-gene_symbol
Genes (29): CARHSP1, CAV1, CD200, CD82, CNN2, DNAJB1, FABP5, GIMAP4, GZMA, H1-4, H4C3, HMGB2, HSP90AB1, ICA1, ID3, IDH2, IFITM1, LGALS1, LIME1, MKI67, NME2, NUCB2, PGAM1, PKM, RGCC, SLC3A2, TBC1D4, TNFRSF18, TNFRSF9

Column: jitc-2021-004346supp011.xlsx-NK_0-gene_symbol
Genes (29): ADGRE5, ALOX5AP, AREG, CCL3, CCL3L1, CCL4, CCL4L2, CMC1, COTL1, CRTAM, DNAJB1, DUSP2, EGR1, GNG2, GNLY, HSPA1A, HSPA1B, HSPA6, JUN, KLRC1, KLRD1, LITAF, LMNA, SELL, SPTSSB, TNF, XCL1, XCL2, ZFP36L2

Column: jitc-2021-004346supp011.xlsx-NK_1-gene_symbol
Genes (30): ALOX5AP, CCL3, CCL4, CCL5, CD247, CD69, CLIC3, CSF1, CXCR4, DUSP10, DUSP4, GZMA, GZMB, HSPA1A, HSPA6, IGFBP7, IKZF3, IL32, IL7R, ITGAE, LDLRAD4, LTB, NR4A1, RGCC, RGS1, RGS16, SELL, TPM2, ZNF331, ZNF683

Column: jitc-2021-004346supp011.xlsx-NK_2-gene_symbol
Genes (29): AREG, BGLAP, CCL4, CD160, CD3D, CD3G, CDA, COTL1, DES, GNLY, GZMB, GZMK, HLA-DRA, HSPA1A, HSPA1B, HSPA6, HSPB1, IFI6, ISG15, KLRB1, LGALS1, LY6E, MX1, NKG7, TNNT3, TPM2, TTN, TUBA1B, TYMS

Column: jitc-2021-004346supp011.xlsx-NK_3-gene_symbol
Genes (29): CCL3, CCL4, CCL5, CSF2, CST7, GNLY, GZMA, GZMB, GZMK, HLA-DRA, HLA-DRB1, HOPX, IL23R, IL4I1, IL7R, ITGB2, KIR2DL4, KIT, KLRC1, KLRD1, KLRF1, LITAF, LST1, LTB, NKG7, PRF1, TNFRSF25, TOX2, ZFP36L1

Column: jitc-2021-004346supp011.xlsx-NK_4-gene_symbol
Genes (30): ADGRG1, CAPG, CCL3, CCL3L1, CCL4, CCL4L2, CCL5, CD160, CLIC3, COTL1, CST7, CX3CR1, EGR1, FCGR3A, FGFBP2, GNG2, GZMA, GZMH, GZMM, IER2, IFNG, IL7R, ITGB2, LITAF, MYOM2, NKG7, PRF1, S1PR5, SPON2, TNF

Column: jitc-2021-004346supp011.xlsx-NK_5-gene_symbol
Genes (30): AREG, CCL3, CCL4, CD83, CSRNP1, CXCR4, DNAJB1, DUSP2, DUSP4, HSP90AA1, HSPA1A, HSPA1B, HSPA6, HSPB1, HSPH1, LDLRAD4, LMNA, MCL1, NFKBIA, NR4A1, NR4A2, NR4A3, RGCC, RHOB, TNFAIP3, TSC22D3, YPEL5, ZFP36, ZFP36L2, ZNF331
